Paper: PMC10747964
Gene lists read by software from the paper's tables and supplementary files (Rummagene). Names were converted to human gene symbols, whatever the organism studied; row order is not kept.

Column: vetsci-10-00703.nxml--Gene
Caption: AT-rich region of the 3′ UTR of MYC. The variant list is summarized in **Table 1**  DNA sequence variants in CFA13 lymphoma risk-associated region. Homozygous variants located within exons and UTRs that are within the 5.4 Mb region of CFA13 associated with lymphoma casesMYCGSDMCLDHTMEM71WISP1NDRG1
Genes (5): GSDMC, MYC, CCN4, TMEM71, NDRG1
